Gene lists read by software from the paper's tables and supplementary files (Rummagene). Names were converted to human gene symbols, whatever the organism studied; row order is not kept.

Genes (31): CHST14, FAM111B, BTNL9, MACF1, HYPK, ULK2, PLXNC1, IBA57, NUAK2, SETBP1, PRMT8, ZNF776, MUCL1, LILRA3, FMN2, USP21, CREB5, LAIR2, CCR5, ZFP3, USP27X, CCL3L1, CACTIN, BOLA2B, TVP23C, PPID, MPDZ, GUCY2F, MTHFSD, MAJIN, ZBTB9
Column: 41392_2023_1511_MOESM2_ESM.xlsx-E6b_Regulatory_unit_top_genes-Unnamed_1223
Caption: to various clusters using well-established sets of marker genes (Fig. 3c and Supplementary Data **1**)  Supplementary Data 1

Genes (31): SNAP47, NOX4, CHD3, CHP2, KCNK2, ACP6, NFS1, ZNF707, RAG1, PROC, SAMD4A, ARNT, GFI1, FRAS1, TSC22D3, ZSCAN5A, CEP85L, TROAP, TLN2, ZNF7, MINDY1, ARHGEF33, SLC25A53, TMEM234, STKLD1, SEC23IP, TTC36, CDC42EP1, TMEM143, DCT, PLSCR1
Column: 41392_2023_1511_MOESM2_ESM.xlsx-E6b_Regulatory_unit_top_genes-Unnamed_1224
Caption: to various clusters using well-established sets of marker genes (Fig. 3c and Supplementary Data **1**)  Supplementary Data 1

Genes (42): CWF19L2, DHRSX, LYL1, FGFR4, COL16A1, TERF2IP, CMKLR1, FIGN, ANKK1, F10, PRKG1, TIFAB, CPSF4, OSGEP, TMEM132C, PRAME, C1QTNF1, FBXO30, HSD17B11, PLTP, CIMAP1C, SLC28A2, DDHD1, TLR7, LRRC7, SPTLC1, CGAS, PLCL1, CHDH, LRRN4CL, BBS7, TDRD9, ZNF136, PPP1R21, ACSM1, MSL2, BMP2K, KLK4, NTPCR, SLC46A2, P2RX7, ENPP6
Column: 41392_2023_1511_MOESM2_ESM.xlsx-E6b_Regulatory_unit_top_genes-Unnamed_1225
Caption: to various clusters using well-established sets of marker genes (Fig. 3c and Supplementary Data **1**)  Supplementary Data 1

Genes (41): CKMT2, XCL2, ZNF605, FFAR2, CWH43, NPTX1, DHX37, APBA2, SAA2, FADD, PLAGL1, CHST1, SP4, TAF1B, TBC1D12, ATAD3B, THUMPD2, ZNF37A, CDKN1A, COL17A1, HGD, AP4S1, MYPOP, ZNF718, DCAF4L1, ADO, THAP3, BDKRB2, KRT1, SAA1, ZNF713, KCNA3, PDRG1, LY6H, ZNF765, ZDHHC14, TONSL, MOB3B, IL23R, CDH13, WIPF3
Column: 41392_2023_1511_MOESM2_ESM.xlsx-E6b_Regulatory_unit_top_genes-Unnamed_1226
Caption: to various clusters using well-established sets of marker genes (Fig. 3c and Supplementary Data **1**)  Supplementary Data 1

Genes (38): VPS16, GPATCH3, ZNF439, DZIP1, IL17RE, WDR7, REXO4, SH3BGR, NOVA1, LRRC47, FLVCR1, IL1RAP, CCDC8, SHPRH, TNNC1, ZNF230, PEMT, MED24, UHRF2, KIT, PARPBP, BMP8B, PLD4, IFT74, KLRG1, SFXN4, RAD17, HINFP, DDX59, MS4A2, CFAP47, GRIK4, PPARGC1A, RNF216, TMEM121, LRP3, GPKOW, SLC35A1
Column: 41392_2023_1511_MOESM2_ESM.xlsx-E6b_Regulatory_unit_top_genes-Unnamed_1227
Caption: to various clusters using well-established sets of marker genes (Fig. 3c and Supplementary Data **1**)  Supplementary Data 1

Genes (38): SPHK2, C1orf56, PEBP4, PDCD11, PPP3CA, B4GALT1, FZD4, NUP210L, FAM8A1, SNRNP27, WDR7, ZNF329, CDC45, COBL, NMD3, ST6GAL2, ZNF583, CHRNA9, RIN2, EXO1, BORCS6, ZC3H4, CYP20A1, WWTR1, PPP3CB, SERTAD1, MTA2, HIC2, TTC13, ANK1, PHF2, CAMKK1, DBR1, CTNNB1, H2BC21, HNRNPH1, MAP2K4, ABLIM2
Column: 41392_2023_1511_MOESM2_ESM.xlsx-E6b_Regulatory_unit_top_genes-Unnamed_1228
Caption: to various clusters using well-established sets of marker genes (Fig. 3c and Supplementary Data **1**)  Supplementary Data 1

Genes (37): MEGF11, LDLR, CCNK, CLIC5, SLC1A2, CHAF1A, TCF7L2, NMNAT1, BIN2, KRT2, PRR5L, TNFAIP8, FZD8, SIGLEC1, NMNAT3, SOCS5, BAHD1, UBR7, CENPL, AMH, GNGT2, PSMG4, PCNX2, SPIDR, PLA1A, PDIK1L, SIDT1, NDC1, ZZZ3, PARP16, NDUFAF7, LRP3, MTNAP1, WNT16, MICAL2, ZGRF1, B3GNT2
Column: 41392_2023_1511_MOESM2_ESM.xlsx-E6b_Regulatory_unit_top_genes-Unnamed_1229
Caption: to various clusters using well-established sets of marker genes (Fig. 3c and Supplementary Data **1**)  Supplementary Data 1

Genes (42): IFI44L, IFIT2, CD14, CDK11A, LAP3, FCRL6, HSPA12B, MARCKS, ABHD1, DNAJA1, FGD2, TRPC6, SP110, IRF7, IFIT3, SOD2, NT5C3A, XAF1, ZFP36L2, AXL, BST2, GBP1, EPSTI1, GBP4, ANKRD44, CMPK2, EIF2AK2, TRIM22, ISG15, NOL8, MX1, SATB2, TMEM150B, FAM149B1, LOXL3, IFIT1, STAT2, BIN2, ZNF365, N4BP2L2, HERC5, SAMD9L
Column: 41392_2023_1511_MOESM2_ESM.xlsx-E6b_Regulatory_unit_top_genes-Unnamed_1230
Caption: to various clusters using well-established sets of marker genes (Fig. 3c and Supplementary Data **1**)  Supplementary Data 1

Genes (45): CD2, AKR1C1, CPA5, PRSS57, CD226, ARK2C, ARHGEF1, PRKCQ, CD8A, CD3E, LGALS7, LMO3, ATAD5, LEF1, CD40LG, TIGIT, CD3D, TNFRSF1B, KLRC1, TTLL3, CAMK4, ZAP70, RNF125, CD8B, TRAF3IP3, RGL4, STAT4, GPR171, GEMIN8, CCL5, NTRK3, KHK, SCML4, MCM5, APBB1IP, IL32, MCPH1, CD200R1L, DENND1C, PTPRC, KLRD1, ATP12A, ADPRHL1, LIMD2, CDH7
Column: 41392_2023_1511_MOESM2_ESM.xlsx-E6b_Regulatory_unit_top_genes-Unnamed_1231
Caption: to various clusters using well-established sets of marker genes (Fig. 3c and Supplementary Data **1**)  Supplementary Data 1

Genes (37): ODF2L, CPAMD8, SNORC, SAMD12, ABCC6, ZNF14, TPSD1, GYS1, RNF40, KLC3, ARHGAP9, LRIG1, TMEM121, ZNF641, SEL1L2, L1TD1, ZFP1, HHEX, SIMC1, COXFA4L2, MED24, NXPE2, KRT81, ACTN2, HSPB3, CLDN8, OGFOD2, STYXL1, NUAK2, AK8, ZNF804A, GLTPD2, FXYD4, MROH6, ASF1B, TMEM184C, AGRP
Column: 41392_2023_1511_MOESM2_ESM.xlsx-E6b_Regulatory_unit_top_genes-Unnamed_1232
Caption: to various clusters using well-established sets of marker genes (Fig. 3c and Supplementary Data **1**)  Supplementary Data 1

Genes (43): KDM3B, TBXAS1, NBPF12, ASGR2, ATR, TRIM69, GIMAP4, ACAA1, OSGEP, PDRG1, PDGFD, BMX, ZNF587B, KLRG1, CIITA, TTLL1, ARHGAP9, LAMA4, GPR157, TMEM52B, AGBL3, DNTTIP2, PGBDF, ACOT1, TIGD6, SERPINB7, FMR1, MMRN1, CLU, PANK3, TBCCD1, TEX14, NT5DC2, PABPC1L, MPHOSPH10, TMEM119, SLC22A16, DUS4L, ARSG, ARHGAP22, FASTKD4, EVA1A, ZNF254
Column: 41392_2023_1511_MOESM2_ESM.xlsx-E6b_Regulatory_unit_top_genes-Unnamed_1233
Caption: to various clusters using well-established sets of marker genes (Fig. 3c and Supplementary Data **1**)  Supplementary Data 1

Genes (40): THAP2, HSPA12B, CCDC28B, HOXB6, GTF3C3, ZNF780B, ICE2, PIAS2, PI16, MB21D2, EIF4A2, IL17RB, KRT8, SAMD13, IL32, PIK3C2G, MAP1LC3C, CALHM5, SP5, DIAPH3, IGFBP5, TSPAN12, CISH, MGP, AIP, RLIG1, COL5A2, PSME2, TASL, TMEM91, LAIR2, H1-4, SRPX, PRB1, GZF1, SH2D2A, TBC1D19, RANBP6, CD101, ICE1
Column: 41392_2023_1511_MOESM2_ESM.xlsx-E6b_Regulatory_unit_top_genes-Unnamed_1234
Caption: to various clusters using well-established sets of marker genes (Fig. 3c and Supplementary Data **1**)  Supplementary Data 1

Genes (47): ANO9, TRPM6, FBXO46, KLC3, GNB1L, PHKG2, ATF2, RNF185, TM9SF4, PDSS2, SLC9A7, FBXL20, TTI1, SGSH, BRD9, EPAS1, TMEM200B, TCF20, OSBPL7, GBF1, SLC48A1, PRR12, ZBTB47, MPND, ARHGEF1, FYN, ACAP3, RCBTB1, ZBTB11, ZSCAN25, FHDC1, DNM2, NSD2, SMARCD2, FAM171A1, TIGD5, MECOM, WDPCP, ZNF17, LRP3, NEDD4, UBQLN4, FECH, IGF2R, QRICH2, NATD1, ZNF318
Column: 41392_2023_1511_MOESM2_ESM.xlsx-E6b_Regulatory_unit_top_genes-Unnamed_1235
Caption: to various clusters using well-established sets of marker genes (Fig. 3c and Supplementary Data **1**)  Supplementary Data 1

Genes (35): SCFD2, ZNF616, GATA3, THBS1, DUSP28, CDC20B, LRRC75B, BUD13, CPEB3, RNF183, PATZ1, KLHL5, SLC4A4, TRPV4, CCDC71L, ZNF595, YY2, TNPO2, PLAA, RNF224, ZNF682, OGG1, FAM20B, AGBL5, CRX, ATP7B, CGAS, CARD14, KLHL7, PICK1, NOP2, SRRD, VSIG8, UBIAD1, SPRR1A
Column: 41392_2023_1511_MOESM2_ESM.xlsx-E6b_Regulatory_unit_top_genes-Unnamed_1236
Caption: to various clusters using well-established sets of marker genes (Fig. 3c and Supplementary Data **1**)  Supplementary Data 1

Genes (42): PCDH7, KIAA0040, CIMIP1, ICE2, DHRS11, ZNF345, BBS5, CBR1, DNAH12, CEP290, TTC23L, WDR27, FBXW9, CNGB1, GALNS, FAM184A, DNAH5, CFAP53, SLC1A6, MPDZ, ZNF594, TRIP4, TADA2A, ANKDD1B, STK36, FREM1, TP53BP1, MINDY4, ARSL, CFAP69, SHANK2, CFAP70, FER, HSPH1, ANKRD18B, DMGDH, NEK1, INTS6L, SLCO3A1, CFAP47, CFAP46, WNT9A
Column: 41392_2023_1511_MOESM2_ESM.xlsx-E6b_Regulatory_unit_top_genes-Unnamed_1237
Caption: to various clusters using well-established sets of marker genes (Fig. 3c and Supplementary Data **1**)  Supplementary Data 1

Genes (41): PNISR, NSD1, XYLT2, PHYKPL, HIVEP3, SLC39A10, METTL6, HLA-DQB2, MROH6, PSD, TRIM32, MXRA8, CDK9, RHOJ, KSR2, UVRAG, BOC, TBKBP1, ZNF583, ARRB1, CYP2C9, SH2D1A, CA8, MIS18BP1, ATP10D, ZNF493, ZNF345, DENND4B, ATP13A4, HS1BP3, KDM4C, CPT2, RUNX3, ACBD4, RPTOR, PCF11, FST, N4BP2L2, UBA7, MAPK11, MRC2
Column: 41392_2023_1511_MOESM2_ESM.xlsx-E6b_Regulatory_unit_top_genes-Unnamed_1238
Caption: to various clusters using well-established sets of marker genes (Fig. 3c and Supplementary Data **1**)  Supplementary Data 1

Genes (46): EMP3, ZNF804A, PHLDA3, APOBEC3C, S100A10, SERPINB5, MARVELD1, SH3BGRL3, DST, ST3GAL2, TIMM8A, DDB2, CCL18, SLC6A15, LYAR, SPATA12, THOC6, ZNF385A, ENO1, PRNP, SMNDC1, GNPDA1, RGS12, MMP19, BLCAP, PYCARD, ANO5, CALHM2, SH3BP1, PLP2, IFI27L2, IL18, ADISSP, AIFM1, ZNF461, SH3TC1, SNX31, SPAST, ATP1B3, TPRG1, NGFR, NUPR1, KRT5, MT1X, INKA1, MANF
Column: 41392_2023_1511_MOESM2_ESM.xlsx-E6b_Regulatory_unit_top_genes-Unnamed_1239
Caption: to various clusters using well-established sets of marker genes (Fig. 3c and Supplementary Data **1**)  Supplementary Data 1

Genes (43): MOV10, CHAF1A, GPR27, ZNF425, RBM12, DNASE1, BBOX1, NEDD1, BRF1, RBM43, NMT2, ACTA1, ERBB4, SLC33A1, MAN1C1, RHOU, UBE3B, POLR3F, HNF4G, PIGS, WDR77, AKAP7, VCPKMT, LGALS4, EOGT, CRAT, HRH4, ANKK1, TRERF1, PPARGC1B, HAUS5, INTS12, ZC3H8, LRRC17, RTP4, RGS3, C3orf52, CADPS2, PTK2B, SULT1B1, EGLN3, ZNF790, SELENOO
Column: 41392_2023_1511_MOESM2_ESM.xlsx-E6b_Regulatory_unit_top_genes-Unnamed_1240
Caption: to various clusters using well-established sets of marker genes (Fig. 3c and Supplementary Data **1**)  Supplementary Data 1

Genes (41): TK1, CREM, ELOVL4, PIGU, HASPIN, BNIP3L, SLC25A21, SRR, FASTKD5, INSIG1, TXNRD3, TRIM3, FBF1, DTL, PCNA, BRIP1, TEAD4, CSRP2, SMOX, EXOSC9, LRRC2, CDK2, ZRSR2, GINS4, H1-4, CHEK1, VSTM2L, NEMP1, TYMS, BLMH, KLKB1, USP9Y, FANCM, GNPDA1, SH3TC1, PRMT3, NSMCE3, CLEC5A, KNL1, PDE4A, EPHX3
Column: 41392_2023_1511_MOESM2_ESM.xlsx-E6b_Regulatory_unit_top_genes-Unnamed_1241
Caption: to various clusters using well-established sets of marker genes (Fig. 3c and Supplementary Data **1**)  Supplementary Data 1

Genes (45): APOC1, PLD3, BOLA2B, TSC22D3, SETDB2, FBXO30, DNAJC5B, RHOB, SLC29A1, NUPR1, STAP1, CD83, SERGEF, SLC3A2, SESN2, GPX3, SERTAD1, FFAR2, SLC16A6, VWA5A, TDRD3, FAM131C, CD99, ARMCX1, RGCC, PSAP, JUN, ATF3, UPP1, SNAI1, ACOT1, CD48, ADGRF5, KMO, GPNMB, GRAP2, TRIB3, ACOT7, SCD, NPL, NFKBIE, ERV3-1, ARID5A, KLF10, DDIT3
Column: 41392_2023_1511_MOESM2_ESM.xlsx-E6b_Regulatory_unit_top_genes-Unnamed_1242
Caption: to various clusters using well-established sets of marker genes (Fig. 3c and Supplementary Data **1**)  Supplementary Data 1

Genes (40): HECTD3, RGL1, SLC7A6OS, TTC34, TRAF1, CYP26A1, ZFTRAF1, TMEM178A, TRIM5, ADGRL2, TLE2, STRA6, FGFRL1, FAM193A, PNPLA7, MIPOL1, SORL1, PPAT, ZNF446, PHF1, GATA2, GPR155, WDR43, TSLP, MPPED1, ZNF236, ASCL2, PCGF2, THBS1, KRT17, C9orf57, RCBTB1, SMN1, LTB, ZC3H7A, STKLD1, CLU, IL27RA, ZSWIM9, WNT2B
Column: 41392_2023_1511_MOESM2_ESM.xlsx-E6b_Regulatory_unit_top_genes-Unnamed_1243
Caption: to various clusters using well-established sets of marker genes (Fig. 3c and Supplementary Data **1**)  Supplementary Data 1

Genes (45): OBI1, TMEM52B, TIGD5, PNOC, NRBF2, ZC3H12A, SLC35E2B, NFIL3, MORN4, RAG1, SPAG9, TENT4A, WDR81, ZCCHC8, KRT27, UPP1, TSPAN31, OR4C6, TNFRSF10A, SPICE1, MYLK, OASL, TAF1A, FAM81A, PLN, KCNN3, SIPA1L2, CREM, SERAC1, HEPH, GOLIM4, H4C2, STAT5B, MLYCD, ABL2, ZNF430, PGM5, TFIP11, TMEM144, ZDHHC11B, CD1E, ELF4, SLC19A1, MATCAP2, DBF4B
Column: 41392_2023_1511_MOESM2_ESM.xlsx-E6b_Regulatory_unit_top_genes-Unnamed_1244
Caption: to various clusters using well-established sets of marker genes (Fig. 3c and Supplementary Data **1**)  Supplementary Data 1

Genes (40): BBS4, ADGRA2, PHLPP1, NGFR, GTF2H2C, PLLP, C11orf65, ATP6V0D2, FOXI2, OSGIN1, BCL2, CFD, HRK, GRPEL2, PCDHGB6, RCAN2, TLCD5, MFAP2, EIPR1, ITPR2, CENPC, RBM4B, SALL2, IGFBP6, CEP170, ZNF665, PRMT8, TIMP4, TIGD1, ANKRD30A, TFE3, FBXO27, PDE11A, XK, ADAMTS14, MEGF9, AGAP1, PPP1R12B, ATP6V1C2, KCNN3
Column: 41392_2023_1511_MOESM2_ESM.xlsx-E6b_Regulatory_unit_top_genes-Unnamed_1245
Caption: to various clusters using well-established sets of marker genes (Fig. 3c and Supplementary Data **1**)  Supplementary Data 1

Genes (42): IL6R, TAF1, STAT4, FLNC, H2AC17, NUAK1, NRGN, ASNS, CACNB1, ZDHHC1, SPAG9, LEMD1, ZBTB46, AKAP17A, JAG2, ICOS, GNLY, MAPK11, FFAR4, DRAXIN, POSTN, PCDH17, PLA1A, OLFML2B, C1QTNF9, EDEM1, GZMA, MAF, APOL3, RHOJ, ZBED3, ZC3H8, ZNF438, SAP130, METTL6, KLF7, GPER1, MUC2, CTSW, LIMS2, MTERF1, PON3
Column: 41392_2023_1511_MOESM2_ESM.xlsx-E6b_Regulatory_unit_top_genes-Unnamed_1246
Caption: to various clusters using well-established sets of marker genes (Fig. 3c and Supplementary Data **1**)  Supplementary Data 1

Genes (37): ZNF418, AP1AR, APOM, GORAB, GHR, ANKRD34A, USP12, AJAP1, GNG3, CATSPER2, VIPR1, FANCG, TTC1, CEP68, UTP11, RPUSD2, DMRT1, DDX55, ASCL5, LLGL1, FCSK, PCDH11X, PIP5K1C, BLOC1S3, SLC12A9, TXNRD3, ERCC5, CLPP, TET3, OSGEP, TPD52L2, NR1D1, ESR1, INTS2, GRWD1, SHISA4, CIB2
Column: 41392_2023_1511_MOESM2_ESM.xlsx-E6b_Regulatory_unit_top_genes-Unnamed_1247
Caption: to various clusters using well-established sets of marker genes (Fig. 3c and Supplementary Data **1**)  Supplementary Data 1

Genes (40): HNF4G, SKIC2, ERI2, GRAP, FAM120C, TMEM106A, SLC9A2, HDAC11, RFX5, AP4M1, RASAL1, DAGLA, APLNR, TSSK6, SLC1A1, TTC33, TAF11, ARHGEF18, CPT1B, IRAG1, NEMP1, MAPK10, OSGIN1, ERCC2, POLN, NOD1, ZNF74, PDPR, FANCG, STARD3, GRIN1, EMID1, SLC9A5, NAGS, PELI3, USP31, KLHL12, NCR3, DPH2, AKAP3
Column: 41392_2023_1511_MOESM2_ESM.xlsx-E6b_Regulatory_unit_top_genes-Unnamed_1248
Caption: to various clusters using well-established sets of marker genes (Fig. 3c and Supplementary Data **1**)  Supplementary Data 1

Genes (43): NUAK1, FNBP1L, PPP1R9A, FMO4, TRIM31, SDC2, COG6, GMNN, NETO2, CDC20B, CCDC22, SLC6A9, RUNDC3B, TPST2, TRIM23, KAT2B, PRDM16, EAF2, GJB2, CHRNA7, GLRA3, MT1G, NINL, COL17A1, NRXN3, ANKRD49, SRARP, DNAJC13, ATP2C2, BTBD10, TDP2, CX3CL1, FAM177B, SERPINE1, GIT2, ALDH1A3, SLC2A11, ZNF528, ZNF317, SDC3, KRT27, TSLIG2, RAPGEF1
Column: 41392_2023_1511_MOESM2_ESM.xlsx-E6b_Regulatory_unit_top_genes-Unnamed_1249
Caption: to various clusters using well-established sets of marker genes (Fig. 3c and Supplementary Data **1**)  Supplementary Data 1

Genes (43): LAD1, PPARGC1B, CD1E, S100A14, ERP27, RAB38, KIF13A, VAMP1, MYBL2, MZT1, IDUA, ARTN, SERPINB2, TMEM234, WIZ, ZNF765, TPX2, USP49, GRIK2, EDN1, DGKB, CRTAM, GATA1, NOXRED1, EIF3C, DEAF1, IL33R, FGFBP1, PJA1, CDH23, SLC29A1, UBE2S, GJB6, HMGA2, FOSL1, SENP8, PIM1, PPARD, FERMT1, PDE3B, ZNF829, AEN, SMYD5
Column: 41392_2023_1511_MOESM2_ESM.xlsx-E6b_Regulatory_unit_top_genes-Unnamed_1250
Caption: to various clusters using well-established sets of marker genes (Fig. 3c and Supplementary Data **1**)  Supplementary Data 1

Genes (41): SLC5A6, PTPDC1, EZH1, SRC, RCL1, UNC13B, ZNF266, TBC1D32, NR1D2, LDB1, MAN2A2, ZNF684, ARHGEF3, TNRC6B, GABPB2, TBX6, PTK2, SYVN1, EBLN2, KREMEN1, PEX5, KCTD17, HYAL3, TNRC6C, ZNF75D, UBXN7, UBTD2, CASC3, MBNL3, TNK2, INTS6, DHX38, PI4K2A, OTUD3, GBA2, ZXDC, GDPD5, CCDC9B, RERE, PTAR1, MCOLN3
Column: 41392_2023_1511_MOESM2_ESM.xlsx-E6b_Regulatory_unit_top_genes-Unnamed_1251
Caption: to various clusters using well-established sets of marker genes (Fig. 3c and Supplementary Data **1**)  Supplementary Data 1

Genes (36): PPP1R1A, GSN, NYAP2, SORCS2, PPP1R3D, ZC2HC1C, PPP1R9A, ZNF280B, GPR37L1, ZNF641, ZNF543, EEF1AKMT3, NAP1L5, HABP4, ZNF619, ZNF10, LGR6, VIPR1, IL22RA1, BMF, GPR143, FAAH2, STX1A, RFX1, LYSMD4, HMG20A, ZNF610, BICRAL, KISS1, CFAP47, KIAA0825, USP6, AADAC, ZNF615, DHX34, JADE3
Column: 41392_2023_1511_MOESM2_ESM.xlsx-E6b_Regulatory_unit_top_genes-Unnamed_1252
Caption: to various clusters using well-established sets of marker genes (Fig. 3c and Supplementary Data **1**)  Supplementary Data 1

Genes (41): DPAGT1, PGF, FBXL12, CCDC175, WDR24, SIRT3, INPP5E, FBXL2, BICRA, PDE1B, SPATA2L, MAP3K10, TOP1MT, TBX1, STAC, SLC35G5, ABTB1, ZNF521, XRRA1, MOB3B, WTIP, COXFA4L2, LY9, SLC45A4, TRPC6, NLRP12, RARA, PVALB, MBNL3, SFXN5, SHC2, CATSPER1, KCNJ12, FBXW8, CLEC10A, TCF3, PDIA4, ZP1, SIGLEC11, TNF, INSIG1
Column: 41392_2023_1511_MOESM2_ESM.xlsx-E6b_Regulatory_unit_top_genes-Unnamed_1253
Caption: to various clusters using well-established sets of marker genes (Fig. 3c and Supplementary Data **1**)  Supplementary Data 1

Genes (34): KLKB1, CAPN14, SIN3B, SV2A, TTC6, CCDC102A, SYT2, C17orf100, WDR4, SCGN, ZNF16, NCBP3, ADGRL1, GPR155, SCUBE2, ZNF12, AREL1, DPYD, SPATA24, EDNRA, RCSD1, WBP1L, PPM1F, ZNF317, BAALC, CLK1, TTC31, SOX5, SLC12A9, CHST15, TAF3, ZNF311, CSRNP2, PCDH11X
Column: 41392_2023_1511_MOESM2_ESM.xlsx-E6b_Regulatory_unit_top_genes-Unnamed_1254
Caption: to various clusters using well-established sets of marker genes (Fig. 3c and Supplementary Data **1**)  Supplementary Data 1

Genes (45): CD7, TEC, KCNA3, IL2RB, KLRB1, PEG10, CEACAM21, PTPRCAP, CD226, MEI1, TMEM216, TNFRSF18, PIK3R1, WIPF3, SLC26A4, PTPN7, SHH, CDK4, DLL1, SLC5A1, MICAL3, SLFN12L, RASSF6, FCRL5, XCL1, RAC2, SLC25A32, CEP19, HMGCR, S1PR4, GINS1, CCR5, TMEM185B, BCAS3, RABGGTA, ZNF69, LTB, FADS1, SLC75A1, TESPA1, PTGDR, ALDOC, TNFSF11, TRPM3, C2CD4D
Column: 41392_2023_1511_MOESM2_ESM.xlsx-E6b_Regulatory_unit_top_genes-Unnamed_1255
Caption: to various clusters using well-established sets of marker genes (Fig. 3c and Supplementary Data **1**)  Supplementary Data 1

Genes (38): SMAD7, PRSS1, MFSD8, TMEM100, SLCO2A1, ARHGEF25, AVPR2, VSNL1, DAB1, KAT2A, ARMCX2, AIFM3, CDC23, CDH13, SCN4B, POSTN, WNT10A, HCN4, BICRAL, BBOX1, COXFA4L2, COX4I2, FOS, PDGFRB, TMEM101, RBL1, WLS, SENP7, BOP1, TIGD6, WFIKKN1, SLC1A2, ST3GAL2, TNIP3, RLF, TCP11, CPEB1, HEATR3
Column: 41392_2023_1511_MOESM2_ESM.xlsx-E6b_Regulatory_unit_top_genes-Unnamed_1256
Caption: to various clusters using well-established sets of marker genes (Fig. 3c and Supplementary Data **1**)  Supplementary Data 1

Genes (46): RCC1, DNAJC27, TMPRSS11A, MNMIP1, GPATCH1, ZBTB34, FAM131A, RBBP8NL, THSD7A, OCA2, ZDHHC7, TENT4A, ALKBH1, GPR37, BNC2, CARD11, FBXL20, SLX4, MBD3, TAB1, POU6F1, ASMT, SH3GL3, ZNF799, MAFG, VWCE, TM9SF1, ATXN7L3, N4BP2L1, RNF216, HILPDA, ZNF284, WDR59, SLC25A27, CHFR, KCTD2, ACVR1B, CCBE1, AKR1C1, DIP2B, CPSF7, ZNF623, ZXDB, MBOAT1, EPHB6, TFE3
Column: 41392_2023_1511_MOESM2_ESM.xlsx-E6b_Regulatory_unit_top_genes-Unnamed_1257
Caption: to various clusters using well-established sets of marker genes (Fig. 3c and Supplementary Data **1**)  Supplementary Data 1

Genes (36): LRRC69, MUC2, ZNF33B, ITIH1, TAF1, UCHL1, WDR86, ZBTB46, MRE11, KAZN, PDZD4, HS3ST6, MUL1, UTY, LGSN, SLC6A16, MEX3A, ASNS, PRUNE2, NOVA1, KLF7, TSPAN11, CTRB1, SLC30A1, TIAM2, KLHL29, TMEM218, ACSF2, CXXC4, NT5DC2, IL6R, ANKRD44, PON3, FSIP1, ZNF606, ZNF136
Column: 41392_2023_1511_MOESM2_ESM.xlsx-E6b_Regulatory_unit_top_genes-Unnamed_1258
Caption: to various clusters using well-established sets of marker genes (Fig. 3c and Supplementary Data **1**)  Supplementary Data 1

Genes (38): LMNTD2, FMOD, AMBP, ZMAT1, ADSS1, GSTM3, ANKRD31, PLN, NXPE2, ZNF771, MILR1, ODF1, CXCL6, NKX3-1, AP3S1, CLDN22, GPC4, EDN2, SLC16A5, TRPC6, TPST1, MYO15B, GNGT2, CLGN, GLB1L2, NEK5, RAB24, MUC5B, BPIFB2, CMBL, RARS2, RHBDL1, ZNF230, MROH9, RABAC1, SPATA7, SMIM1, IL22RA1
Column: 41392_2023_1511_MOESM2_ESM.xlsx-E6b_Regulatory_unit_top_genes-Unnamed_1259
Caption: to various clusters using well-established sets of marker genes (Fig. 3c and Supplementary Data **1**)  Supplementary Data 1

Genes (40): DHX33, COL6A6, SYT13, HMBOX1, CTTNBP2, TTC22, A2ML1, DHX35, PLOD1, TMTC2, HPGD, CCDC112, USP35, SPRR2D, CDK3, ZNF140, MEF2D, SOCS2, ZNF677, CDR2, RHCG, EVA1B, STRC, ERCC3, AGRN, CXXC1, ZNF529, SLC7A8, GLIS2, OAS1, GPR35, SAMD1, CLEC4D, HSPA6, DUOXA2, CDNF, SMPD4, KLK13, UNC13D, NOS1AP
Column: 41392_2023_1511_MOESM2_ESM.xlsx-E6b_Regulatory_unit_top_genes-Unnamed_1260
Caption: to various clusters using well-established sets of marker genes (Fig. 3c and Supplementary Data **1**)  Supplementary Data 1

Genes (44): RDH5, PLEK, ACKR3, LILRA5, SELL, TRAF3, CD8B, MS4A1, ITPR1, TUBB2B, CRYAB, RET, LTB, MMP23B, CCN2, KIR2DL2, SLAMF7, ALKAL1, CLCNKB, B3GAT1, RGS1, TUT4, FXYD2, RACGAP1, OSBPL8, RGS5, ATP6V1G3, BSND, BCL2, NAALADL1, ASCL3, KLK10, GABRB2, FOXI1, CCR7, STAP1, MT1F, SYNPO2, DUSP8, ZNF551, CRISPLD1, COXFA4L2, DGKI, ZNF256
Column: 41392_2023_1511_MOESM2_ESM.xlsx-E6b_Regulatory_unit_top_genes-Unnamed_1261
Caption: to various clusters using well-established sets of marker genes (Fig. 3c and Supplementary Data **1**)  Supplementary Data 1

Genes (39): MAMDC2, RAMP1, SAA2, LAMP5, POMC, RIMKLB, ZNF124, KCNJ16, PCDHB2, RADX, ZNF181, LIME1, PAGE5, EPB41L2, ADGRB3, BRMS1L, GREP1, LRRC8B, CATSPERE, PAK3, SIGLEC5, PTPN14, PM20D2, KCTD19, COCH, RMDN2, ZNF85, SERPINB7, C2orf76, SAA1, RNF175, ZNF831, FKBP1C, SYNE4, EGFL6, CASP8, PAX1, HGD, ZNF479
Column: 41392_2023_1511_MOESM2_ESM.xlsx-E6b_Regulatory_unit_top_genes-Unnamed_1262
Caption: to various clusters using well-established sets of marker genes (Fig. 3c and Supplementary Data **1**)  Supplementary Data 1

Genes (48): HYAL2, EGFL7, VWF, ARHGEF15, CALCRL, DIPK2B, RAPGEF3, JAM2, SNCG, ADAMTS1, TNS2, NOSTRIN, MMRN2, PDE2A, MYCN, AQP1, CPXM2, MCAM, HEG1, CBX2, FKBP7, ERG, IFITM3, TAMALIN, LRRC32, LEF1, NRN1, ECSCR, RAMP3, HSPG2, MEOX1, APLNR, MAPK11, CAVIN1, RASIP1, NALF1, SOX18, SH2D3C, ACKR1, EPHB4, FAM124B, ASAP1, NR2F2, MAPK12, LHX6, RASA4, TMEM88, ZNF385D
Column: 41392_2023_1511_MOESM2_ESM.xlsx-E6b_Regulatory_unit_top_genes-Unnamed_1263
Caption: to various clusters using well-established sets of marker genes (Fig. 3c and Supplementary Data **1**)  Supplementary Data 1

Genes (44): NELFB, NSUN4, NPHP3, MOB3C, C17orf107, TMPRSS2, DAPL1, TMEM53, CACNB1, CNNM4, PC, GDPD3, LMO3, SLC24A4, DAGLA, TERF1, CAPNS2, FN3KRP, MKRN2OS, H4C3, NACA2, EHMT2, MTHFSD, RTL8B, TIFA, C12orf56, ING5, SLC7A6, RAP1GAP, HS3ST3B1, SHBG, USP49, GNB5, TFAP4, HSD17B3, MED21, BCOR, NUMBL, CRTAM, PLAU, ANKK1, TOX4, PRMT3, PRMT9
Column: 41392_2023_1511_MOESM2_ESM.xlsx-E6b_Regulatory_unit_top_genes-Unnamed_1264
Caption: to various clusters using well-established sets of marker genes (Fig. 3c and Supplementary Data **1**)  Supplementary Data 1

Genes (40): COMMD10, ZSCAN1, RASD1, APBB2, PLA2G2A, RASSF2, CHD6, DDX59, DNHD1, IGFBP5, ACSL4, CD79A, CGAS, MAP7D3, COX4I2, ANO7, PAQR7, CCNE2, PAXIP1, ALDOB, FRZB, TPSD1, SP140, NKX3-1, ITGB7, DOCK6, SALL2, HSPA5, NUPR2, KCTD5, MSR1, C8B, OVCA2, ZNF766, ITGA7, DTWD2, NDUFAF6, CNRIP1, SULF1, DUS3L
Column: 41392_2023_1511_MOESM2_ESM.xlsx-E6b_Regulatory_unit_top_genes-Unnamed_1265
Caption: to various clusters using well-established sets of marker genes (Fig. 3c and Supplementary Data **1**)  Supplementary Data 1

Genes (39): ZNF117, CXCL14, CWH43, PTBP3, KRT6B, DIP2B, USP20, IL1R1, TUT1, KICS2, NMT2, NABP1, USP19, PFAS, ZNF518B, NEURL4, SP4, KAT6B, ARMCX4, COL5A2, SNX13, BIRC3, ZNF852, RARB, SPARC, IL19, GPR37, MIPOL1, SLX4, MAT2A, FBXO33, DNHD1, CDC50A, HNRNPU, SLC20A1, COL6A6, DSCAML1, SPOPL, ZNF254
Column: 41392_2023_1511_MOESM2_ESM.xlsx-E6b_Regulatory_unit_top_genes-Unnamed_1266
Caption: to various clusters using well-established sets of marker genes (Fig. 3c and Supplementary Data **1**)  Supplementary Data 1

Genes (43): CXCL12, ISM1, BLTP2, SRPX, LRRN1, LMO3, TMEM182, CUL2, WDR20, FBXL13, ZNF365, WNT5A, ABI3BP, ZBTB1, ASB7, HARS2, ZC3H14, FAT2, FRZB, SACM1L, PDYN, HP, TNFRSF11A, OR2W3, CHI3L2, METTL15, XXYLT1, HOOK1, HOXB6, DUSP12, GREM2, SERPINA6, LAX1, XRRA1, MYO7B, ANKRD31, SLA2, SCN3B, ROBO1, ZNF121, TTC7B, ZBTB47, SPRN
Column: 41392_2023_1511_MOESM2_ESM.xlsx-E6b_Regulatory_unit_top_genes-Unnamed_1267
Caption: to various clusters using well-established sets of marker genes (Fig. 3c and Supplementary Data **1**)  Supplementary Data 1

Genes (42): FAM149A, PSPH, GGA3, CLDN15, MICU1, ZFP3, AMOTL1, ZWILCH, ARFIP1, GALNS, FBXO45, OPLAH, GLCE, CCNA2, ME2, PPM1D, RIPOR3, TRPC4AP, GNPDA2, CCL18, PRUNE2, SCRIB, PHF10, CSRNP2, ALDH16A1, SHISA4, ZNF133, SHPK, TRMT11, ZNF77, HYAL3, NEK5, ZNF337, NEIL2, ZNF790, FBF1, CDIPT, RAB11FIP2, ABCB5, LILRA6, CENPO, PBXIP1
Column: 41392_2023_1511_MOESM2_ESM.xlsx-E6b_Regulatory_unit_top_genes-Unnamed_1268
Caption: to various clusters using well-established sets of marker genes (Fig. 3c and Supplementary Data **1**)  Supplementary Data 1

Genes (38): CASP14, GPR35, TBC1D8B, ZNF771, SP140L, THAP1, PSPN, ARK2C, ZSCAN12, RAP1GAP, ZCWPW2, EEF1AKMT1, OSBPL5, CPS1, FAM186A, ITGA4, LSG1, UTP23, CELF4, ATP1A3, FAM241A, CCNA1, CCDC127, MFAP5, SYCP2, COMP, GALNT6, GULP1, CCS, ZNF764, RPTOR, ZNF264, VGLL1, CCDC34, LBR, GFI1, CLCA2, GRM3
Column: 41392_2023_1511_MOESM2_ESM.xlsx-E6b_Regulatory_unit_top_genes-Unnamed_1269
Caption: to various clusters using well-established sets of marker genes (Fig. 3c and Supplementary Data **1**)  Supplementary Data 1

Genes (45): FST, ARTN, RAB38, CLDN4, SHISA4, LYPD3, CYTIP, DCUN1D3, FBXO2, TRIM28, CCDC137, LAD1, PPP1R15A, SERPINB5, PPP2R5B, STX5, TET3, RPP25, CCDC32, S100A2, GART, FGFBP1, MYBL2, MUC21, OVOL1, CEBPD, POLR2C, EHD3, CD99, NPPC, GADD45A, SACS, OXT, PLCD1, IL36G, DLST, EDN1, MRM3, SRRM3, SPTBN2, ARHGEF5, MED10, LRRC1, ERP27, SPRR1B
Column: 41392_2023_1511_MOESM2_ESM.xlsx-E6b_Regulatory_unit_top_genes-Unnamed_1270
Caption: to various clusters using well-established sets of marker genes (Fig. 3c and Supplementary Data **1**)  Supplementary Data 1

Genes (45): PGAP2, PCDH7, ZNF667, DOCK1, CDH7, LSAMP, ZRSR2, GSDME, RELB, ISLR, ACAN, FLRT3, FOXF1, ARMCX2, SOSTDC1, ALX4, APOBEC3G, SPTLC3, COL9A3, ZSCAN30, SLC35A1, CDH6, PAMR1, IQCN, ITGB7, NACA2, TENM4, GABRA1, CXCL14, ZNF334, PRDM6, IL27RA, ADAM33, CDH2, F13A1, SNORC, SOX6, ZNF479, MFGE8, MORC4, CACNA2D3, FHL2, PABPC3, SLIT3, DKC1
Column: 41392_2023_1511_MOESM2_ESM.xlsx-E6b_Regulatory_unit_top_genes-Unnamed_1271
Caption: to various clusters using well-established sets of marker genes (Fig. 3c and Supplementary Data **1**)  Supplementary Data 1

Genes (44): CPNE7, RAP2A, MUCL1, DCBLD1, BPNT1, KBTBD6, CLK2, HIVEP2, GDPD5, ZNF529, CFH, PRR14, ADAD2, CHPF2, WDR72, TMEM94, MAN1C1, ABHD8, GAS1, TNFRSF10B, NR6A1, POLR3A, FASTKD1, TMCC2, NMI, XXYLT1, SYMPK, IRAK2, WDR12, CXCR4, HIP1, SAMD8, GKAP1, CYP46A1, KLHL8, CYB5R5, RBM19, MC1R, UBQLN4, ATXN2L, IRS1, CXCL11, KLK12, AKR1C1
Column: 41392_2023_1511_MOESM2_ESM.xlsx-E6b_Regulatory_unit_top_genes-Unnamed_1272
Caption: to various clusters using well-established sets of marker genes (Fig. 3c and Supplementary Data **1**)  Supplementary Data 1

Genes (34): RYR2, FBXO42, VNN2, TOMM40L, HPX, PLK2, NUP98, NAGPA, ASAH2B, ZNF813, GMPPB, RSBN1, C8B, TNIK, RAPGEF6, POU5F1, KCTD7, MSS51, HOXB2, SYDE1, KCNJ14, EPHX3, AMOTL1, HUS1, CHUK, ZC3HC1, TGFB3, HUS1B, CHM, HTR3A, ANKRD2, HCAR2, CENPS-CORT, FBXL19
Column: 41392_2023_1511_MOESM2_ESM.xlsx-E6b_Regulatory_unit_top_genes-Unnamed_1273
Caption: to various clusters using well-established sets of marker genes (Fig. 3c and Supplementary Data **1**)  Supplementary Data 1

Genes (43): BPTF, ZFP14, INVS, SMARCAD1, GTF2I, SKIC3, UTRN, NDUFS1, SNTB2, CEP350, RBL2, ASH1L, UEVLD, RNPC3, GCLM, PCF11, RBM6, MTMR1, ERCC6L2, EP300, ZNF525, MS4A2, MYSM1, BDP1, LEMD3, NIPBL, TRAPPC8, PRDM2, FBXL7, THAP6, GCC2, ACBD5, PPP1R21, BAZ2B, N4BP2L2, ROCK2, IL6R, CHST14, BAZ1B, GOLGB1, SETD2, SPG11, DDX17
Column: 41392_2023_1511_MOESM2_ESM.xlsx-E6b_Regulatory_unit_top_genes-Unnamed_1274
Caption: to various clusters using well-established sets of marker genes (Fig. 3c and Supplementary Data **1**)  Supplementary Data 1

Genes (41): RNFT2, PNPO, SCMH1, SIX4, HMSD, HOXB4, P2RX6, HDAC8, FBXO38, TRUB1, RGS7BP, ZNF28, ARHGAP42, AMMECR1, RBMS3, RPS6KA4, PSMC3IP, CEP112, MPI, SLC33A2, ZNF260, TEDC2, GPR160, HSDL1, AMY2B, PODXL, CDKAL1, VANGL1, LRRK1, GALNT18, KRT40, SHBG, SGSM1, PRR14L, KBTBD7, NMNAT1, H2BC12, AGER, WWP1, PAQR7, PGGHG
Column: 41392_2023_1511_MOESM2_ESM.xlsx-E6b_Regulatory_unit_top_genes-Unnamed_1275
Caption: to various clusters using well-established sets of marker genes (Fig. 3c and Supplementary Data **1**)  Supplementary Data 1

Genes (40): NOTCH1, ID3, NVL, DSCAML1, FAM20A, NDUFAF7, SERPINB7, TLR3, BNIP1, SULT2B1, CTTNBP2, DDIT4, ZNF625, SH3YL1, BTN3A3, DMRT3, TMEM25, HCAR2, TEAD4, SOX2, KCNMB1, CHP2, B3GAT1, LGALS9C, LPAR2, AGO2, PPWD1, ASAH2B, SOX7, PRSS16, TMSB4Y, DOP1A, GSN, POLL, FMO3, HLA-G, MPV17L2, AADAC, ARL17A, FBXO22
Column: 41392_2023_1511_MOESM2_ESM.xlsx-E6b_Regulatory_unit_top_genes-Unnamed_1276
Caption: to various clusters using well-established sets of marker genes (Fig. 3c and Supplementary Data **1**)  Supplementary Data 1

Genes (43): RIC8B, TNFRSF18, TMEM225B, FASTKD1, PPWD1, ABHD17B, ZNF620, DSC2, PLLP, STIMATE, ZNF296, GATA2, BLMH, MAGEH1, POF1B, CNTROB, SEC24C, CMYA5, DDR2, HECTD2, UBL4A, NLGN4X, FBXL8, RNF121, MATN2, KLHL28, RABGEF1, MTERF2, PLEKHG3, SLC27A1, KLHL8, FBXL22, SLC51A, SMYD3, ZNF559, BBS9, ALOX15B, PPP2R2B, LEMD1, CDK11A, USP19, TMEM185B, CUL7
Column: 41392_2023_1511_MOESM2_ESM.xlsx-E6b_Regulatory_unit_top_genes-Unnamed_1277
Caption: to various clusters using well-established sets of marker genes (Fig. 3c and Supplementary Data **1**)  Supplementary Data 1

Paper: PMC10256976 (part 24 of 42)
